Paper: PMC9821203
Gene lists read by software from the paper's tables and supplementary files (Rummagene). Names were converted to human gene symbols, whatever the organism studied; row order is not kept.

Column: ijms-24-00878.nxml--Protein
Caption: sites of the CNS: AQP1, AQP3, AQP4, AQP5, AQP6, AQP7, AQP8, AQP9, and AQP11 (**Table 1**)  Distribution of aquaporins in brain’s tissues. Modified from Trillo et al., 2022 [111]AQP1AQP3AQP4AQP5AQP6AQP7AQP8AQP9AQP11
Genes (9): AQP4 AQP11 AQP3 AQP1 AQP5 AQP7 AQP6 AQP8 AQP9
